Source: Rummagene, which extracts columns of genes from supplementary tables. Genes are given as human symbols even where the study used another organism, and not in the table's order.

Genes (11): MT-ATP6, MT-ATP8, MT-CO1, MT-CO2, MT-CO3, MT-ND1, MT-ND2, MT-ND3, MT-ND4, MT-ND5, MT-ND6
Column: 41598_2025_Article_12915.nxml-Table_1-Gene_name

Paper: PMC12311039
